Gene lists read by software from the paper's tables and supplementary files (Rummagene). Names were converted to human gene symbols, whatever the organism studied; row order is not kept.

Genes (15): ISG15 EIF2AK2 USP18 OASL OAS2 SPATS2L EPSTI1 CMPK2 PARP9 IFIT1 RSAD2 PLSCR1 MX1 IFI44L IFIT3
Column: DataSheet_1.docx-1-NK_B_T
Caption: CD3-, CD14-, B cells (CD19+, CD3-, CD14-), and T cells (CD3+, CD56-, CD14-) ( **Supplemental Figure 2**)  Click here for additional data file

Genes (6): IFI44 IFI6 MX2 HERC6 STAT1 HERC5
Column: DataSheet_1.docx-1-NK_B
Caption: CD3-, CD14-, B cells (CD19+, CD3-, CD14-), and T cells (CD3+, CD56-, CD14-) ( **Supplemental Figure 2**)  Click here for additional data file

Genes (20): TIMM17A CDK1 RRM2 NIPSNAP3A H2BC4 UBE2A BIRC5 NOP10 TMED5 CASP3 SRP54 DYNLL1 TXNDC17 ESCO2 PPP2CA MCM10 TYMS POMP NUSAP1 AURKB
Column: DataSheet_1.docx-5-External_Gene_Name
Caption: CD3-, CD14-, B cells (CD19+, CD3-, CD14-), and T cells (CD3+, CD56-, CD14-) ( **Supplemental Figure 2**)  Click here for additional data file

Genes (15): RPL23 RPS15 RHOH RPL11 RPL23A RPL36 RPS13 RPS21 RPL37 IMPDH2 RPLP2 RPL39 RPS20 RPS23 RPL12
Column: DataSheet_1.docx-6-External_Gene_Name
Caption: CD3-, CD14-, B cells (CD19+, CD3-, CD14-), and T cells (CD3+, CD56-, CD14-) ( **Supplemental Figure 2**)  Click here for additional data file

Genes (9): ANAPC11 ANAPC10 ANAPC4 ANAPC13 ANAPC7 ANAPC1 ANAPC2 BUB3 ATR
Column: DataSheet_1.docx-7-ABL1
Caption: CD3-, CD14-, B cells (CD19+, CD3-, CD14-), and T cells (CD3+, CD56-, CD14-) ( **Supplemental Figure 2**)  Click here for additional data file

Genes (10): CDC14A CCNH CCNB3 CDC23 CDC20 CCND3 CCND2 CDC16 CCNE1 CCNE2
Column: DataSheet_1.docx-7-CCNA2
Caption: CD3-, CD14-, B cells (CD19+, CD3-, CD14-), and T cells (CD3+, CD56-, CD14-) ( **Supplemental Figure 2**)  Click here for additional data file

Genes (7): CDK6 CDC6 CDC27 CDKN1A CDC26 CDK4 CDC25B
Column: DataSheet_1.docx-7-CDC25A
Caption: CD3-, CD14-, B cells (CD19+, CD3-, CD14-), and T cells (CD3+, CD56-, CD14-) ( **Supplemental Figure 2**)  Click here for additional data file

Genes (10): E2F1 CHEK1 CREBBP E2F5 DBF4 CUL1 EP300 CDKN2D FZR1 E2F4
Column: DataSheet_1.docx-7-CDKN2C
Caption: CD3-, CD14-, B cells (CD19+, CD3-, CD14-), and T cells (CD3+, CD56-, CD14-) ( **Supplemental Figure 2**)  Click here for additional data file

Genes (9): ORC4 ORC5 MYC ORC3 RAD21 ORC2 RB1 PLK1 PRKDC
Column: DataSheet_1.docx-7-MDM2
Caption: CD3-, CD14-, B cells (CD19+, CD3-, CD14-), and T cells (CD3+, CD56-, CD14-) ( **Supplemental Figure 2**)  Click here for additional data file

Genes (8): SMAD4 SKP2 SMC3 STAG1 SMC1B STAG2 SMAD3 SMC1A
Column: DataSheet_1.docx-7-RBL1
Caption: CD3-, CD14-, B cells (CD19+, CD3-, CD14-), and T cells (CD3+, CD56-, CD14-) ( **Supplemental Figure 2**)  Click here for additional data file

Genes (11): ZBTB17 YWHAH YWHAQ YWHAZ YWHAB TGFB3 YWHAG TGFB2 TTK TGFB1 WEE1
Column: DataSheet_1.docx-7-TFDP2
Caption: CD3-, CD14-, B cells (CD19+, CD3-, CD14-), and T cells (CD3+, CD56-, CD14-) ( **Supplemental Figure 2**)  Click here for additional data file

Genes (7): RPS12 RPL8 RPS15 RPLP1 RPL9 RPS10 RPS13
Column: DataSheet_1.docx-8-RPL7A
Caption: CD3-, CD14-, B cells (CD19+, CD3-, CD14-), and T cells (CD3+, CD56-, CD14-) ( **Supplemental Figure 2**)  Click here for additional data file

Genes (5): RPS2 RPS21 RPS18 RPS19 RPS17
Column: DataSheet_1.docx-8-RPS15A
Caption: CD3-, CD14-, B cells (CD19+, CD3-, CD14-), and T cells (CD3+, CD56-, CD14-) ( **Supplemental Figure 2**)  Click here for additional data file

Paper: PMC9660249
